Source: Rummagene, which extracts columns of genes from supplementary tables. Genes are given as human symbols even where the study used another organism, and not in the table's order.

Genes (15): ALKBH5 FTO HNRNPA2B1 HNRNPC METTL14 METTL16 METTL3 RBM15 RBM15B VIRMA WTAP YTHDC1 YTHDF1 YTHDF2 YTHDF3
Column: Table_2.docx-0-Antibody; Table_3.docx-0-M6A_related_proteins
Caption: ratings were regarded as high expression during statistical analysis. Antibody information is listed in **Table S2**  Click here for additional data file

Paper: PMC7280491
